Paper: PMC12875146
Source: Rummagene, which extracts columns of genes from supplementary tables. Genes are given as human symbols even where the study used another organism, and not in the table's order.

Column: DMCN-68-394-s005.docx-0-ALDH7A1
Genes (18): ALG13 ATP1A2 ATP1A3 CACNA1A CACNA1E CASK CDKL5 CHD2 CLCN4 COL4A1 DCX DEPDC5 DNM1 DYRK1A EEF1A2 FOXG1 GABBR2 MBD5

Column: DMCN-68-394-s005.docx-0-GABRB1
Genes (18): GABRB2 GABRB3 GABRG2 GNAO1 GRIN1 GRIN2A GRIN2B HCN1 HNRNPU IQSEC2 KCNA2 KCNB1 KCNH5 KCNQ2 KCNQ3 KCNT1 NEXMIF SLC2A1

Column: DMCN-68-394-s005.docx-0-MECP2
Genes (17): MEF2C NPRL2 NPRL3 PCDH19 PNKP PNPO POLG PRRT2 PURA SCN1A SCN1B SCN2A SCN3A SCN8A SIK1 SLC13A5 SLC1A2

Column: DMCN-68-394-s005.docx-0-SLC35A2
Genes (18): GABRA1 SLC6A1 SLC6A8 SMC1A SNAP25 STX1B STXBP1 SYN1 SYNGAP1 SZT2 TBC1D24 TBL1XR1 TCF4 TSC1 TSC2 UBE3A WDR45 WWOX

Column: DMCN-68-394-s002.docx-0-Gene
Genes (6): DRD2 EPHX1 HTR2C MC4R SCN1A UGT1A4

Column: DMCN-68-394-s001.docx-0-Gene
Genes (13): ABCB1 APOE COMT CYP1A2 CYP2B6 CYP2C19 CYP2C9 CYP2D6 CYP3A5 DRD2 GLP1R MTHFR VKORC1

Column: DMCN-68-394-s004.docx-0-Gene
Genes (6): ANKK1 DRD2 EPHX1 HTR2C SCN1A UGT1A4
